Source: Rummagene, which extracts columns of genes from supplementary tables. Genes are given as human symbols even where the study used another organism, and not in the table's order.

Genes (27): APC FAT4 PTEN KRAS SETD1B MED12 STK11 RBM10 NF1 SETD2 ARID1A ARID2 RB1 EGFR KMT2D SMARCA4 ERBB2 PIK3CA CTNNB1 STAG2 MGA RPL5 TP53 CDKN2A NKX2-1 SMAD4 KEAP1
Column: media-1.pdf-4-EGFR

Genes (26): STAG2 APC PIK3CA SETD1B ARID2 ARID1A KMT2D CTNNB1 EGFR RBM10 KEAP1 NF1 KRAS MED12 CDKN2A FAT4 ERBB2 LRP1B RPL5 ROBO2 SMARCA4 SMAD4 NKX2-1 TP53 SETD2 RB1
Column: media-1.pdf-4-EGFR_1

Genes (5): ZNF75D ZNF44 ZNF354B ZNF141 ZNF528
Column: media-1.pdf-60-Unnamed_1

Genes (34): SMAD4 ERBB2 KDM6A ROBO2 CDKN2A ARID2 FAT4 MGA RPL5 NCOR2 STAG2 PIK3CA SMARCA4 KEAP1 NF1 NKX2-1 KRAS NFE2L2 MED12 CTNNB1 STK11 SETD2 BRAF TP53 PTEN KMT2D APC ARID1A RB1 RBM10 SETD1B EGFR LRP1B DROSHA
Column: media-2.xlsx-Supplementary_Table_4-Hugo_Symbol; media-2.xlsx-Supplementary_Table_4-Gene_refGene; media-2.xlsx-Supplementary_Table_4-Gene_ensGene

Paper: PMC11952568
